Gene lists read by software from the paper's tables and supplementary files (Rummagene). Names were converted to human gene symbols, whatever the organism studied; row order is not kept.

Genes (17): FXN, ATPAF1, TIMM17A, ADHFE1, NDUFA13, ELAC2, NAXE, NDUFS5, NT5DC3, ALKBH3, MRPL38, HTRA1, EPHX2, PDK4, NDUFA3, MRPS21, ACOX1
Column: 41398_2017_48_MOESM1_ESM.docx-2-Gene
Caption: RnBeads R package39. Details of the DNA methylation analyses can be found in the **Supplementary Methods**  Supplemental Information

Paper: PMC5802567
